Paper: PMC13613898 (part 2 of 2)
Source: Rummagene, which extracts columns of genes from supplementary tables. Genes are given as human symbols even where the study used another organism, and not in the table's order.

Column: ao6c04956_si_002.xlsx-Table_S5-Unnamed_4
Genes (957): A4GALT AAMP ABHD11 ABHD4 ACAD8 ACADVL ACIN1 ACO1 ACSF2 ACSL4 ACSS1 ACSS2 ACTN4 ACVR1B ADCY6 ADRM1 AGAP3 AGPAT1 AGPAT2 AKAP17A AKT1 ALCAM ALDOC ALKBH5 ANG ANGPTL4 ANKRD65 ANKZF1 ANO9 ANXA2 ANXA3 AP1G2 AP2A1 AP3S1 APBB1IP APOBR ARAP1 ARFGAP1 ARFGAP2 ARHGEF1 ARHGEF16 ARHGEF19 ARHGEF2 ARRB1 ARRDC1 ARRDC2 ARRDC4 ARSA ASCC2 ATAD3A ATF3 ATF6B ATG4B ATP13A1 ATP2A3 ATP6AP2 AVPI1 AZGP1 B3GALT6 B3GAT3 B3GNT3 B3GNT7 B4GALNT3 BACE2 BAG3 BAMBI BAP1 BAX BCAM BCAT2 BCL2L12 BCL3 BET1L BEX2 BEX3 BEX4 BHLHE40 BICDL2 BMF BOP1 BPIFA1 BPIFB1 BTBD2 BTG1 C11orf24 C11orf68 C19orf33 C1RL C20orf96 C8orf82 CA11 CA2 CACFD1 CADM1 CADM4 CALCOCO1 CALM1 CALM3 CAMSAP3 CAMTA2 CANX CAPN1 CAPN13 CAPN8 CAPNS1 CAPS CAV2 CBLC CBX4 CC2D1A CCAR2 CCDC137 CCDC9 CCDC97 CCL20 CCND1 CCNL2 CCS CD24 CD2BP2 CD7 CD99L2 CDC37 CDC42BPG CDC42EP3 CDC42EP5 CDC50B CDCA7 CDIPT CDK10 CDK5RAP3 CDK9 CDR2L CEACAM1 CEACAM5 CEBPA CEBPG CENPB CEP170B CERK CERS4 CES1 CHI3L1 CHMP2B CHMP3 CHMP4B CHPF2 CHRAC1 CHTF8 CIC CIMAP1B CIRBP CKB CLASRP CLCF1 CLCN7 CLDN18 CLDN3 CLDN4 CLN6 CLPTM1 CLSTN3 CLTB CLUH CMTM8 CNDP2 CNKSR1 CNPPD1 COG4 COL9A2 COQ4 COX6B1 CP CPNE1 CPSF1 CPT1A CPTP CRACR2B CRAT CREB3L1 CREG1 CRELD1 CRIP2 CRK CRLS1 CRTAC1 CRYZ CSF2RB CSNK1D CSNK1E CSNK1G2 CST1 CST6 CTBP1 CTDSP1 CTF1 CTSA CTSF CTXN1 CUEDC1 CUL7 CX3CL1 CXCL1 CXCL14 CXCL17 CXCL2 CXXC1 CYBC1 CYP24A1 CYP2S1 CYSTM1 CYTH3 D2HGDH DAPK3 DAPP1 DAZAP1 DCAF15 DDIT4 DDRGK1 DDX5 DEDD2 DENND1C DESI1 DGAT1 DHX16 DHX58 DMKN DMTN DNAJB1 DNAJB2 DNAJC4 DNAJC5 DNALI1 DPP7 DPP9 DTX2 DTX3 DUS1L DUSP2 DUSP6 DVL1 DYRK1B E2F4 ECH1 ECM1 EEF1A2 EEF1D EGFL7 EIF2S3 EIF3K ELF3 ELMO3 EMC10 EML3 ENDOD1 ENGASE ENTPD6 EPHA2 EPS8 EPS8L1 EPS8L2 ERBB2 ERF ERGIC1 ESPN ESRP2 ESYT2 ETV5 ETV7 EVPL EXOSC4 F2RL1 F3 FA2H FAAH FAAP100 FABP3 FAM107B FAM110A FAM193B FAM234A FAM50A FASTK FBL FBRS FBRSL1 FBXL6 FBXO2 FBXW5 FDFT1 FGFR3 FGG FHIP1B FHIP2B FHL1 FHOD1 FNDC10 FOXJ1 FOXP4 FRMD8 FTH1 FURIN FUT2 FUT8 FXYD5 GAA GABARAPL1 GADD45G GALM GALNT12 GALNT2 GALNT3 GALNT6 GATD1 GBA2 GDF15 GDI1 GFUS GGT1 GGT7 GID8 GIGYF1 GLB1 GLTP GLUL GMPPA GNAS GNPTG GNS GOLM2 GOT1 GPAA1 GPR160 GPRC5A GPX2 GPX3 GRAMD1A GRAMD2A GRAMD4 GRB7 GRINA GRIPAP1 GRK2 GSDMD GSK3A GTF2F1 GTPBP2 GTPBP6 GUSB GYPC GYS1 GZMH H1-2 H2AC6 H2BC4 HDAC5 HDAC7 HDGFL2 HECTD3 HEXD HEYL HGH1 HGS HINT3 HIP1R HKDC1 HLA-DOB HMG20B HMGN3 HNRNPUL1 HOOK2 HPN HS6ST1 HS6ST2 HSD17B12 HSF1 HSF4 HSPA8 HSPBP1 IER2 IFI44L IFITM1 IL15RA ILF3 IMPDH1 INAVA INF2 INHBB INPPL1 INTS11 IP6K2 IRF2BP1 IRF3 IRX2 ISYNA1 ITGA3 ITGB4 ITPKC JAG2 JMJD8 JUN JUNB JUND KAT2A KAT8 KDELR1 KDELR3 KIF12 KIFC2 KIFC3 KLF4 KPNA3 KRT18 KRT19 KRT7 KRT8 LAIR1 LAMA5 LAMP1 LAMP2 LCN2 LDB1 LDLRAP1 LENG8 LFNG LIF LIMA1 LIPH LLGL2 LMF2 LONP1 LPCAT1 LRG1 LRIG3 LRP3 LRPAP1 LRRC45 LRRC47 LSM14B LSR LSS LURAP1L LYPLA2 LZTS2 LZTS3 MAB21L4 MAF1 MAFK MAN2C1 MAP1LC3A MAP1S MAP2K3 MAP3K6 MAPK3 MAPK8IP3 MBD3 MBD6 MBIP MBOAT7 MCFD2 MED15 MED16 MED25 MED29 MEGF6 MEGF9 MEN1 METTL17 METTL3 MGRN1 MICAL1 MIEN1 MIIP MKNK2 MLLT6 MLPH MMGT1 MMP1 MMP15 MMP24OS MMP28 MOAP1 MOGS MPND MRFAP1 MRGBP MROH6 MRPS12 MRPS25 MT-ATP6 MT-ATP8 MT-CO1 MT-CO2 MT-CO3 MT-CYB MT-ND1 MT-ND2 MT-ND3 MT-ND4 MT-ND4L MT-ND5 MT-ND6 MTA1 MUC20 MUC21 MUC4 MUC5B MVD MXD4 MYBBP1A MYLIP NAB2 NACC1 NADK NAGLU NAMPT NAPA NAPRT NARF NAT14 NAT9 NBEAL2 NCLN NCOA4 NCOA5 NCOA7 NDUFV1 NECAB3 NECTIN2 NELFB NELFCD NES NFE2L2 NFIL3 NFKBIA NFKBIB NHERF1 NHERF2 NIPAL2 NISCH NKX2-1 NOC4L NOL3 NOXA1 NPDC1 NPNT NPTN NQO1 NR1D1 NR1H2 NRBP2 NSMF NUCB1 NUDT19 NUMA1 NUP62 NXF1 OLFML3 OPLAH OS9 OTUD5 OTULINL P2RY6 PABPC1L PABPN1 PAF1 PAFAH1B3 PAK4 PALM3 PARP10 PAXX PBX2 PCBP4 PCED1A PCIF1 PCMTD2 PCP4L1 PCSK1N PDCD5 PDHA1 PDIA5 PDZK1IP1 PELP1 PEPD PEX6 PFKL PGAP3 PGAP6 PGGHG PGM1 PHF1 PHLDA1 PHLDA2 PIGQ PIH1D1 PIP4K2C PITPNM1 PKN1 PKP3 PLA2G15 PLAAT3 PLAAT4 PLBD1 PLCB3 PLCG1 PLEKHA2 PLEKHB2 PLEKHG2 PLEKHH3 PLK2 PLPP1 PLPPR2 PLXNA3 PLXNB1 PNKP PNPLA2 POLR2I POR PPDPF PPP1R12C PPP1R13B PPP1R13L PPP1R14C PPP1R14D PPP1R15A PPP2R1A PPP6R1 PPP6R2 PRAF2 PRKCSH PRKD2 PRKRIP1 PRMT1 PROM2 PROS1 PRPF31 PRPF6 PRR14 PRR36 PRRG2 PRSS22 PRSS8 PRXL2B PSENEN PSMC4 PSMD8 PSME3IP1 PSMF1 PTGES PTGES2 PTGR1 PTGS2 PTK6 PTK7 PTOV1 PTP4A2 PTP4A3 PTPN18 PUF60 PVR PWWP2B PXDC1 PYCR3 PYGB QPRT QSOX1 QTRT1 R3HDM4 RAB11B RAB11FIP3 RAB17 RAB20 RAB38 RAB40C RABL6 RASSF3 RASSF7 RBCK1 RBM10 RBM42 RDH14 REEP3 REEP4 REEP6 REPIN1 RETREG2 RFNG RGL2 RGL3 RGS2 RHBDD3 RHBDF1 RHOT2 RHOV RHPN1 RHPN2 RING1 RIOK3 RMDN3 RND1 RNF128 RNF19B RNF208 RNH1 RNPEPL1 RNPS1 ROGDI RPUSD1 RRM2B RRP1 RTKN RTL8A RTL8C RTN4RL2 RUSF1 RUVBL2 RXRB S100A8 S100A9 SAA1 SACK1E SAFB SAMD1 SAMD4B SART1 SAT1 SBDS SBF1 SBNO2 SCAF1 SCAMP4 SCCPDH SCEL SCGB1A1 SCGB3A1 SCPEP1 SCRIB SCRN2 SCYL1 SDHAF1 SDR16C5 SEC62 SELENOO SEMA4C SEPTIN10 SERINC2 SERPINA1 SERPINF2 SERTAD1 SERTAD3 SEZ6L2 SF3A2 SGCE SGSM2 SGSM3 SGTA SH2B1 SH2B3 SH2D4A SH3BGRL2 SH3GLB2 SHARPIN SHC2 SHKBP1 SIGIRR SIPA1L3 SIX1 SKIC2 SLC16A5 SLC20A2 SLC25A28 SLC25A29 SLC25A37 SLC27A4 SLC29A1 SLC29A2 SLC2A10 SLC2A4RG SLC33A2 SLC35A2 SLC35C1 SLC38A10 SLC39A11 SLC39A13 SLC39A4 SLC44A1 SLC49A3 SLC4A2 SLC52A2 SLC66A2 SLC67A1 SLC6A14 SLC75A1 SLPI SNCG SNRNP70 SNRPA SNTA1 SOX9 SPATA20 SPCS3 SPINK1 SPINT2 SPNS2 SPRY2 SPTLC1 SRD5A3 SREBF1 SRRT SRSF4 SRSF5 SSBP4 SSH3 ST6GALNAC4 STAT5B STAT6 STEAP3 STK25 STRN4 STX4 STXBP2 SUPT5H SYAP1 SYMPK SYNE4 SYTL1 TACSTD2 TAF1C TAOK2 TBC1D17 TBCB TBCD TCF25 TCIRG1 TEAD2 TELO2 TES TESK1 TFAP2C TFDP1 TFE3 TFPI TFPT TGFA THBS3 THEM6 TIMM50 TJP3 TLCD3A TLE2 TM4SF1 TMC4 TMC6 TMC8 TMCO4 TMED10 TMEM129 TMEM147 TMEM175 TMEM176A TMEM176B TMEM248 TMEM259 TMEM45B TMEM63A TMEM94 TMPRSS4 TMT1B TMUB1 TMX4 TNFRSF10B TNPO2 TOLLIP TOM1 TOMM40 TOR4A TP53 TP53I13 TPCN1 TPD52L2 TPPP3 TRABD TRADD TRAF2 TREM1 TRIM28 TRIM47 TRIM65 TRIP10 TRMT1 TRMT2A TRNP1 TRPC4AP TRPM4 TSC2 TSEN34 TSEN54 TSPAN15 TSPAN8 TSPYL2 TSR3 TSSC4 TTC9 TUBB2A TUBG2 TUBGCP6 TYK2 U2AF2 UBE2E2 UBE2M UCKL1 UCP2 ULK1 UNC13B UNC93B1 UQCRFS1 URI1 USF2 VASP VEGFA VPS16 VPS28 VPS37B VPS51 VPS52 VPS9D1 VSTM2L VWA1 WBP2 WDR13 WDR6 WLS WNT7B XAB2 XRCC1 XYLT2 YIF1B YIPF5 YIPF6 YPEL3 YTHDF1 ZBED1 ZBTB22 ZBTB42 ZC3H12A ZC3H3 ZNF282 ZNF358 ZNF362 ZNF428 ZNF503 ZNF512B ZNF513 ZNF598 ZNF692 ZNF768 ZNF787

Column: ao6c04956_si_002.xlsx-Table_S5-Unnamed_6
Genes (805): ABCC1 ABHD2 ACAT1 ACSL1 ACTR1A ACVR1 ADAM15 ADAR ADD1 ADGRG1 ADIPOR1 ADK AGA AGPAT3 AGR2 AGRN AHCY AHDC1 AIF1L ALDH9A1 ALG2 ALG5 ALPK3 AMFR ANAPC16 ANKIB1 ANKRD10 ANP32E AOC1 AP3D1 APEH APH1A APLP2 APP ARAF ARF1 ARFGAP3 ARGLU1 ARHGDIA ARHGEF11 ARL4D ARL8A ARMCX1 ARMCX2 ARMCX3 ARNT ASAP3 ASMTL ASS1 ATF5 ATP13A2 ATP5F1A ATP5MC2 ATP6AP1 ATP6V0C ATP8A1 ATP8B2 ATXN2L B3GNT9 B4GALT3 B4GAT1 BAG6 BCAR1 BCL6 BCL9 BFAR BMP3 BMP4 BOLA1 BRK1 BSDC1 BTF3 C12orf57 C12orf75 C1QBP C1orf115 C1orf53 C6orf47 CABLES1 CALR CAMLG CANT1 CBR1 CBX6 CCDC28A CCNB1IP1 CCNG1 CCNL1 CCNO CCT2 CCT3 CD27 CD59 CD63 CD79A CDC16 CDC42SE1 CDH1 CDK16 CDK7 CDKN1C CDR2 CELF1 CERS2 CFDP1 CGN CHD1L CHKA CHMP7 CHPT1 CHTOP CITED2 CKS2 CLIC1 CLK1 CLK2 CLSTN1 CMTR1 CNIH1 CNOT8 COMMD6 COPA COPG1 COX8A COXFA4L2 CPM CPSF7 CRABP2 CREB3L4 CREBZF CRTC2 CSF3R CSTA CTDNEP1 CTTN CUL4A CYB5A CYB5R1 CYP4X1 DAP3 DCAF11 DCAF8 DCPH1 DCTD DDX17 DDX39B DEDD DEFB1 DENND4B DERL3 DHRS7 DIPK1B DLG3 DLGAP4 DNAJA4 DNAL4 DNPH1 DOLPP1 DPM3 DSTN DUSP10 DUSP12 DYNLL2 DYNLT3 EAPP EBPL ECE1 ECHDC3 EEF1A1 EEF1B2 EEF2 EEIG1 EFNA1 EFNA4 EFNA5 EGLN1 EHBP1L1 EHMT2 EIF1B EIF2A EIF3D EIF3E EIF3F EIF3G EIF3H EIF3L EIF3M EIF4A2 EIF4B EIF4EBP3 ELF4 EMC3 ENSA ENTREP3 EPB41L1 EPHB3 EPHX1 ERP27 ERV3-1 ESD ETHE1 EWSR1 F11R F8A1 FAF2 FAM114A1 FAM241B FAM50B FAM89A FAU FAXDC2 FDPS FERMT1 FGA FH FKBP11 FLAD1 FMNL2 FNBP4 FNDC4 FTL FUS GALNT14 GATAD1 GBA1 GCNT3 GGPS1 GLB1L2 GLG1 GLMP GLUD1 GMDS GNAI1 GNB1 GNG11 GNL3 GNPAT GOLGA3 GOLPH3L GPATCH4 GPBP1L1 GPC4 GPCPD1 GPKOW GPR153 GPRIN2 GPX1 GSDMB GSTP1 GTF2A2 GTF3A H2AC25 H2BC12 H2BC21 H4C9 HAUS4 HAX1 HDGF HEBP1 HERPUD1 HEXIM1 HINT1 HMGB1 HNMT HNRNPA1 HNRNPDL HNRNPH1 HNRNPH2 HNRNPUL2 HOPX HP HP1BP3 HSPB1 HTATSF1 HYAL1 HYOU1 ICAM1 ICMT IDS IER3IP1 IFITM3 IFRD2 IGBP1 IGFBP6 IGLL5 IGSF8 IGSF9 IKBKB IL13RA1 IL4R ILF2 ILRUN IMP3 IMPDH2 INSIG2 INTS3 INTS5 IRX3 IRX5 ISG20L2 ITM2C ITPK1 JAGN1 JCHAIN JOSD1 JTB KDM2A KGD4 KHDC4 KIAA1191 KRTCAP2 LAMA3 LAMTOR2 LAPTM4B LASP1 LDHA LDOC1 LETMD1 LGALS1 LGALS3 LGALS8 LIMK2 LMNA LMO4 LOC102723407 LRP10 LRRC20 LRRC41 LRRN4 LTAP1 LTF LUC7L LUC7L3 MACO1 MAL2 MAN2B2 MAOB MAPKAPK2 MARCHF9 MARK2 MAT2A MB MBOAT1 MDK MED4 MEF2D METTL13 METTL25B MFN2 MFSD6 MGST1 MINDY1 MINK1 MLXIP MMP24 MORC2 MOSPD1 MPZL1 MREG MRPL14 MRPL21 MRPL24 MRPL55 MRPL9 MRPS2 MRPS21 MTIF3 MTMR11 MTSS1 MTURN MUC15 MUL1 MYH14 MYL12B MYO18A MYO1D MZB1 NACA NAXD NAXE NCSTN NDFIP1 NDUFAF2 NDUFS2 NDUFS4 NDUFS5 NECTIN4 NENF NFATC2IP NFE2L1 NFKBIZ NME2 NOAZFP NOB1 NOMO1 NOP53 NPC1 NPLOC4 NPM1 NPM3 NR4A2 NRSN2 NSA2 NUAK2 NUDT15 ODR4 OFD1 OGA OGT OLA1 OPN3 ORM1 ORMDL1 OSBPL9 OSGIN1 P3H2 P4HB PABIR2 PABPC4 PACS1 PACSIN2 PAK1 PAQR7 PARN PCBD1 PCBP1 PCGF3 PCNX3 PDGFA PDHB PDXDC1 PDXK PEX11B PEX19 PFDN2 PFDN5 PFN1 PGS1 PHRF1 PI4KB PIAS3 PIEZO1 PIGA PIM2 PIP4K2B PIP5K1A PITX1 PJA1 PKIG PKP4 PLBD2 PLEKHA4 PLEKHA6 PLEKHM2 PLEKHS1 PLIN3 PLP2 PLXNA1 PMF1 PMVK PNISR PNN PNRC2 PODXL2 POF1B POGZ POLR1C POLR1D POLR3C POLR3GL POMP PON2 PON3 PPA1 PPA2 PPARD PPP1R10 PRCC PRDX1 PRDX5 PRDX6 PRKACA PRP4K PRPF3 PRPF38B PRUNE1 PSKH1 PSMB4 PSMD4 PTPRF PTRHD1 PUDP PYCR1 PYCR2 PYGO2 QARS1 RAB13 RAB25 RAB5B RABGGTB RACK1 RARA RBBP9 RBM14 RBM25 RBM3 RBM39 RBM5 RBM6 RBM8A RIPK4 RIPOR1 RIT1 RNASET2 RNF10 RNF187 RNF40 RNF43 RNPEP RORC RPL10 RPL10A RPL11 RPL12 RPL13 RPL13A RPL14 RPL15 RPL17 RPL18 RPL18A RPL19 RPL21 RPL22 RPL22L1 RPL23 RPL23A RPL24 RPL26 RPL27 RPL27A RPL28 RPL29 RPL3 RPL30 RPL31 RPL32 RPL34 RPL35 RPL35A RPL36 RPL36A RPL36AL RPL37 RPL37A RPL38 RPL39 RPL4 RPL41 RPL5 RPL6 RPL7 RPL7A RPL8 RPL9 RPLP0 RPLP1 RPLP2 RPRD2 RPS10 RPS11 RPS12 RPS13 RPS14 RPS15 RPS15A RPS16 RPS17 RPS18 RPS19 RPS2 RPS20 RPS21 RPS23 RPS24 RPS25 RPS26 RPS27 RPS27A RPS28 RPS29 RPS3 RPS3A RPS4X RPS5 RPS6 RPS7 RPS8 RPS9 RPSA RRAGD RRBP1 RRS1 RSL1D1 RSL24D1 RSRP1 RTL8B RUSC1 S100A10 S100A11 S100A14 S100A16 S100A4 S100A6 S100P SARS1 SC5D SCAMP3 SCNM1 SDCBP2 SEC11A SEC11C SECISBP2L SEL1L SELENON SEMA3B SEMA3F SEPTIN9 SERPINB1 SETD5 SF3B1 SF3B4 SF3B6 SFN SFPQ SFTA2 SH3BP4 SHB SHC1 SHISA4 SIPA1L2 SKP1 SLAMF7 SLC16A4 SLC17A5 SLC18B1 SLC1A1 SLC1A4 SLC25A38 SLC25A43 SLC25A5 SLC25A6 SLC27A2 SLC35A1 SLC39A1 SLC39A14 SLC4A4 SLC50A1 SLC9A1 SLFN13 SMARCD2 SMG5 SMPD1 SNAPIN SNN SNX21 SNX27 SNX5 SOX12 SPCS1 SPTBN2 SPTSSA SRC SRCAP SRPRA SRRM2 SRSF11 SRSF6 SSR2 ST3GAL4 ST6GAL1 STARD3 STIM1 STK26 STK38 STK40 STN1 STX16 STX3 SUCLG2 SUN2 SURF4 SYF2 SYTL3 SYVN1 TAF7 TAF9 TAGLN2 TARBP1 TARS2 TAX1BP3 TBC1D8 TCEAL3 TCEAL4 TDRP TENT5C TEX261 TFB2M TFF3 TFPI2 THEM5 THNSL2 THOC7 TIA1 TICAM1 TIMM9 TKT TMBIM1 TMC5 TMCO1 TMEM127 TMEM150C TMEM183A TMEM184B TMEM214 TMEM41B TMEM9 TMSB10 TMSB4X TNFRSF10A TNFRSF19 TOMM20 TOMM7 TOR1B TP53I11 TP53INP2 TPM3 TPT1 TRA2A TRAF7 TRAP1 TRIM26 TSC22D1 TSPAN31 TSPAN7 TST TSTD1 TTC7A TUBB4B TUFT1 TUG1 TXLNA TXN TXN2 UAP1 UBA1 UBA52 UBAP2L UBB UBC UBE2B UBE2E1 UBE2G2 UBE2J1 UBE2Q1 UBL7 UBLCP1 UBQLN4 UBTF UFC1 UNC5CL UQCRB USB1 USF1 USP11 USP21 USP7 UXS1 VAMP8 VHL VMO1 VPS18 VPS37C VPS72 WDR1 WFDC2 WFS1 WIPI1 WSB1 XKRX XPO6 YEATS4 YY1AP1 ZBTB18 ZBTB7B ZDHHC18 ZDHHC5 ZDHHC7 ZFAND3 ZNF217 ZNF581 ZNF672 ZNF687 ZRANB2 ZSWIM4

Column: ao6c04956_si_002.xlsx-Table_S5-Unnamed_8
Genes (984): ABCA3 ABCC3 ABHD12 ABL1 ABLIM1 ABR ABRACL ACADS ACKR3 ACO2 ACP1 ACSL3 ACTR1B ADAM9 ADH5 ADI1 ADISSP ADM ADPRS AGTRAP AHNAK AIP AK2 AKAP1 AKR1A1 AKR1B1 AKR1C3 AKR7A2 ALKBH7 AMOTL2 AMZ2 ANAPC11 ANAPC13 ANXA4 ANXA7 AP1S1 AP2S1 APEX1 APMAP APRT ARCN1 ARF5 ARHGAP1 ARL1 ARL16 ARL2 ARLN ARMC1 ARPC1A ARPC1B ARPC3 ARPC4 ARPC5 ARPC5L ASL ASNS ATF4 ATN1 ATP2B4 ATP5F1C ATP5F1D ATP5F1E ATP5IF1 ATP5MC1 ATP5MC3 ATP5ME ATP5MF ATP5MG ATP5MJ ATP5MK ATP5PB ATP5PD ATP5PF ATP5PO ATP6V0B ATP6V0E1 ATP6V0E2 ATP6V1E1 ATP6V1F ATP6V1G1 ATP9A ATRAID ATXN10 AUP1 AURKAIP1 AUTS2 B4GALT2 BAD BAIAP2L1 BAK1 BANF1 BATF BBLN BCAP31 BCAS2 BCKDK BIK BLOC1S1 BLVRA BLVRB BNIP3 BNIP3L BOD1 BPNT1 BRD2 BRI3 BRMS1 BRPF3 BSG BSPRY BTBD6 BTG3 BUD31 BYSL BZW1 C14orf119 C19orf53 C1GALT1C1 C1orf122 C5orf15 C6orf89 C8orf33 CAB39 CACYBP CALM2 CAPN2 CAPZA2 CARHSP1 CASP6 CBY1 CCDC124 CCDC167 CCDC85B CCT4 CD164 CD320 CD82 CD9 CDC123 CDC34 CDC42 CDC42EP4 CDK2AP1 CDK2AP2 CDK4 CEBPB CELSR1 CENPX CEP20 CETN2 CFL1 CHCHD1 CHCHD10 CHD3 CHMP1A CHMP4C CHMP5 CHST15 CIAO2B CIB1 CKLF CKS1B CLDN7 CLNS1A CLPP CLTA CMBL CNBP CNIH4 CNOT12 CNPY3 COA3 COA4 COA6 COMMD7 COMT COMTD1 COPB1 COPE COPRS COPS3 COPS6 COPS9 COPZ1 CORO1B COX14 COX17 COX4I1 COX5A COX5B COX6A1 COX6C COX7A2 COX7A2L COX7B COX7C COXFA4 COXFA4L3 CRB3 CREB3 CRELD2 CRIM1 CRYBG1 CRYL1 CSNK2B CSTB CTDSP2 CTNNBIP1 CTNND1 CTSL CUEDC2 CUTA CXCL8 CYB5R3 CYC1 DAD1 DAPK1 DAZAP2 DBI DCTN2 DCTPP1 DCUN1D5 DCXR DDAH2 DDOST DDR1 DDT DDX24 DDX42 DECR1 DGCR2 DGCR6L DGUOK DHRS3 DNAJB9 DNAJC1 DNAJC3 DNAJC8 DNTTIP1 DPM1 DPM2 DPY30 DRAP1 DRG1 DTX4 DTYMK DUSP16 DUSP23 DYNC2I2 DYNLL1 DYNLRB1 DYNLT1 EBNA1BP2 EBP ECHS1 ECI1 ECPAS EDEM2 EDF1 EFCAB14 EGLN3 EHF EID1 EIF1AX EIF3I EIF4EBP1 EIF5A EIF6 ELOB ELOVL1 EMC7 EMD ENC1 ENOPH1 EPHB4 ERBB3 ERG28 ERGIC3 ERH ERI3 ERLEC1 ERP29 ESRRA EVA1B EXOSC5 FAM120A FAM162A FAM174C FAM32A FAM3A FAM3B FAM89B FAT1 FBXL5 FBXO6 FIBP FIS1 FKBP1A FKBP2 FKBP3 FKBP8 FLII FLNB FLOT1 FLYWCH2 FN3KRP FOSL2 FPGS FTSJ1 FXYD3 G6PD GABARAP GABARAPL2 GADD45GIP1 GALE GALNT18 GALNT7 GAMT GDI2 GET3 GGA2 GHITM GINM1 GIPC1 GLA GLO1 GLYR1 GMPR2 GNB2 GNG5 GOLGA2 GOLGA7 GOLIM4 GOLT1A GOLT1B GPN1 GPS1 GPX4 GPX7 GSPT1 GSR GSTA1 GSTK1 GSTO1 GUK1 H1-10 H2AJ H3-3A H6PD HACD3 HADH HCFC1R1 HDHD3 HDLBP HGSNAT HIGD1A HIGD2A HILPDA HIP1 HK2 HM13 HMGN2 HMGN4 HMOX2 HNRNPC HOXB7 HPRT1 HRAS HSBP1 HSD17B10 HSD17B14 HSD17B8 HSPA13 HSPE1 HTATIP2 ID2 IDH1 IDH2 IDH3B IDH3G IDI1 IFI27L2 IFNGR1 IFNGR2 IK IL10RB IQGAP1 IRF2BP2 IRF2BPL ITGA2 ITPA ITPR3 JAK1 KDR KEAP1 KIAA0319L KIAA2013 KLF10 KLF13 KLF3 KLHDC3 KRCC1 KRT10 KRTCAP3 LACTB2 LAGE3 LAMB2 LAMTOR1 LAMTOR4 LAMTOR5 LAPTM4A LDAF1 LDLR LIMCH1 LMAN2 LMO7 LRIG1 LRRC8A LSM10 LSM2 LSM4 LSM7 LTBP3 LY96 LYPLA1 MACROD1 MAGED2 MAGEH1 MAGT1 MANBAL MANF MAP1LC3B MAP2K2 MAPK13 MAT2B MCL1 MCM7 MCRIP1 MCRS1 MDH1 MDH2 ME1 MEA1 MEAF6 MECOM MED8 METTL26 METTL9 MICOS13 MIDN MIF MIF4GD MLEC MLLT1 MMADHC MORF4L1 MORF4L2 MOSPD3 MPC1 MPC2 MPDU1 MPG MPST MRFAP1L1 MRPL10 MRPL11 MRPL12 MRPL15 MRPL17 MRPL18 MRPL20 MRPL28 MRPL33 MRPL34 MRPL40 MRPL41 MRPL44 MRPL49 MRPL54 MRPL57 MRPL58 MRPS10 MRPS15 MRPS16 MRPS18A MRPS18B MRPS26 MRPS34 MRPS35 MRPS7 MRTO4 MSMB MSMO1 MSRB1 MST1R MT1E MT1X MT2A MTCH1 MTCH2 MTUS1 MTX2 MYDGF MYL12A MYL6 MYL6B MYO1C MYOF MZT2B NAA20 NAA38 NABP2 NBDY NBR1 NCOR2 NDST1 NDUFA1 NDUFA12 NDUFA2 NDUFA6 NDUFA8 NDUFAB1 NDUFAF8 NDUFB1 NDUFB10 NDUFB11 NDUFB2 NDUFB3 NDUFB4 NDUFB6 NDUFB7 NDUFB9 NDUFC1 NDUFS8 NEDD8 NEK6 NELFE NEU1 NFIC NHP2 NIBAN1 NIBAN2 NICOL1 NMB NMD3 NME1 NME3 NME4 NMRAL1 NNMT NOL7 NOP10 NOTCH3 NSDHL NT5C NT5DC2 NTHL1 NUDC NUDT14 NUDT16L1 NUDT5 NUPR1 NUTF2 NXT1 OAZ1 OCIAD1 OCIAD2 ORAI1 ORMDL2 OSBP OSER1 OST4 OSTC OTUB1 OXA1L OXLD1 PAIP2 PAK1IP1 PAPSS2 PARK7 PARP4 PBDC1 PCBP2 PCDH1 PCMT1 PCNP PCYOX1 PDAP1 PDIA6 PDZD11 PEBP1 PEF1 PFDN1 PFDN4 PFDN6 PFKFB3 PGD PGLS PGRMC1 PHB1 PHF5A PHPT1 PIGU PITHD1 PITPNA PLEC PLEK2 PLGRKT PLOD3 PLPBP PLPP2 PLPP5 PLXNB2 PLXND1 PMAIP1 PNP POLDIP3 POLE3 POLE4 POLR2E POLR2G POLR2J POLR2K POLR2L POP7 PPCS PPIB PPIH PPIL1 PPL PPP1CA PPP1R14B PPP1R35 PPP1R9B PPP2CA PPP2CB PPP4C PPT1 PQBP1 PRDX2 PRDX3 PRDX4 PREB PRELID1 PRELID3B PRKCD PRMT5 PROCR PRPF8 PRPS1 PRR13 PRRC2B PSMA1 PSMA3 PSMA4 PSMA5 PSMA7 PSMB1 PSMB5 PSMB6 PSMB7 PSMC2 PSMC3 PSMD10 PSMD13 PSME1 PSME2 PTPRA PTPRU PTTG1IP PXN PYCARD PYM1 QPCT RAB11A RAB11FIP1 RAB14 RAB1B RAB2A RAB32 RAB5IF RAC3 RAD23A RALY RAMP1 RAN RANBP9 RBIS RBX1 RCC1L RER1 RFC2 RFK RFXANK RHBDD2 RHEB RHOC RHOD RNF114 RNF13 RNF139 RNF167 RNF181 RNF44 RNF5 RNF7 ROMO1 RPA2 RPL26L1 RPL39L RPN1 RPP25L RPS19BP1 RRAGA RRP36 RRP9 RTCB RTF2 RTN4 S100A13 SAP18 SARAF SAT2 SCAMP2 SCAND1 SCOC SDF2 SDF2L1 SDF4 SDHB SDHD SEC13 SEC16A SEC61B SEL1L3 SELENOF SELENOH SELENOK SELENOM SELENOS SELENOT SELENOW SEPHS2 SERF2 SERP1 SERPINB6 SF1 SF3B5 SFXN3 SFXN4 SGPP2 SHMT2 SIGMAR1 SIL1 SKI SLC10A3 SLC1A5 SLC25A1 SLC25A11 SLC25A23 SLC25A3 SLC25A39 SLC35A4 SLC35B2 SLC44A2 SLC66A3 SLC6A6 SLC71A2 SLCO2A1 SMARCA1 SMARCA2 SMARCA4 SMCO4 SMDT1 SMIM20 SMIM22 SMIM26 SMIM30 SMURF1 SNRPB SNRPB2 SNRPC SNRPD2 SNRPE SNRPF SNRPG SNRPN SNU13 SNX17 SNX3 SNX6 SOD1 SPAG4 SPAG7 SPCS2 SPG21 SPR SPRED2 SPRY4 SPRYD3 SPTAN1 SPTBN1 SQOR SREBF2 SRI SRP14 SRP9 SRPRB SRSF3 SRSF7 SSNA1 SSR3 SSR4 SSU72 ST13 ST3GAL1 STAP2 STARD10 STAT3 STEAP1 STMP1 STOML2 STUB1 STX10 STX5 STYXL1 SUB1 SUMO1 SUMO2 SUMO3 SUPT4H1 SURF1 SURF2 SUSD6 SVIL SYNGR2 SZRD1 TADA3 TAF11 TAF15 TALDO1 TBCA TBCC TCEAL8 TCEAL9 TDP2 TECR TGOLN2 THOC6 THYN1 TIMM10 TIMM13 TIMM17A TIMM17B TIMM23 TIMM8B TIMMDC1 TINF2 TIPRL TJP2 TLE5 TM7SF3 TM9SF2 TM9SF3 TMA7 TMBIM4 TMBIM6 TMED2 TMED9 TMEM101 TMEM106C TMEM120A TMEM126A TMEM141 TMEM14A TMEM14B TMEM14C TMEM164 TMEM165 TMEM179B TMEM181 TMEM203 TMEM205 TMEM208 TMEM219 TMEM230 TMEM256 TMEM258 TMEM263 TMEM50A TMEM50B TMEM54 TMEM59 TMEM60 TMEM62 TMEM97 TMEM9B TMX2 TNFRSF12A TNFSF10 TNIP2 TNNT1 TNRC18 TOB2 TOMM22 TOP1 TOR3A TP53I3 TPD52 TRAM1 TRAPPC1 TRAPPC3 TRAPPC6A TRIAP1 TRIB3 TRIM8 TRIP6 TRIR TRMT112 TSC22D4 TSEN15 TSG101 TSKU TSPAN13 TSPAN6 TTC1 TUBA1A TUBA4A TUFM TWF1 TXNDC12 TXNDC17 UBA2 UBAC2 UBALD2 UBE2D2 UBE2D3 UBL4A UBL5 UBXN1 UBXN6 UPF1 UQCC4 UQCR10 UQCR11 UQCRC1 UQCRC2 UQCRH UQCRQ UROD USP39 UXT VAMP5 VAMP7 VAV2 VBP1 VDAC2 VDAC3 VDR VEGFB VKORC1 VPS29 VPS4B WDR18 WDR83OS WDTC1 WWC3 XRCC6 XTBD1 YIF1A YIPF1 YIPF2 YPEL5 YWHAE YWHAQ ZCCHC17 ZCRB1 ZDHHC12 ZER1 ZFP36L1 ZMAT2 ZNF32 ZNF703 ZNHIT1

Column: ao6c04956_si_002.xlsx-Table_S5-Unnamed_10
Genes (971): AAGAB ABCD3 ABHD14B ABI1 ABT1 ACADM ACBD3 ACBD5 ACOX1 ACTR10 ACTR2 ADCK2 ADD3 ADGRF1 ADNP ADSS2 AFDN AFF1 AFF4 AHCYL1 AHNAK2 AHR AIMP1 ALAD ALDH5A1 ALG8 AMD1 ANKRD13A ANKRD40 ANKS1A ANO6 ANTXR2 AP1G1 AP2A2 AP2B1 API5 APOO ARFGEF1 ARFGEF2 ARFIP2 ARHGAP12 ARHGAP35 ARHGAP5 ARHGEF12 ARHGEF17 ARID1A ARID5B ARL5A ARL8B ARPP19 ARV1 ASF1A ASNSD1 ATF1 ATF6 ATG101 ATG5 ATL3 ATMIN ATP2A2 ATP6V1C1 ATP6V1D ATRN AZIN1 BABAM1 BAZ1A BAZ2A BCCIP BCL10 BCL2L2 BCL7B BCL7C BCL9L BCLAF1 BCR BID BIRC2 BLOC1S2 BLOC1S4 BLTP2 BMI1 BMPR2 BPGM BPNT2 BRCC3 BROX BTBD1 BUD23 C11orf58 C17orf58 C1GALT1 C2orf68 C5orf24 C6orf120 C6orf62 CABIN1 CALCOCO2 CAMK2D CAPRIN1 CAPZA1 CASP3 CAST CBFB CBX5 CCDC47 CCDC6 CCDC71 CCNC CCND2 CCNI CCNQ CCNY CD151 CD2AP CD46 CD47 CD58 CDC42BPA CDC42BPB CDC42SE2 CDC50A CDC73 CDCA7L CDIP1 CDKN2B CDS1 CDV3 CEBPD CEBPZOS CEMIP2 CES2 CFAP20 CFAP36 CFLAR CGGBP1 CHD4 CHD8 CHID1 CHML CHMP2A CHMP6 CIAO2A CIAPIN1 CISD2 CLCN3 CLDN12 CLDN5 CLDND1 CLIC4 CLINT1 CLTC CMPK1 CMTM4 CMTM6 CNNM3 CNNM4 CNOT1 CNPY2 COMMD10 COMMD5 COMMD8 COP1 COPS8 COQ10B COQ5 COQ9 CORO2A COX16 CPD CPNE2 CPNE3 CREB3L2 CSDE1 CSGALNACT2 CSNK1A1 CTCF CTNNA1 CTNNB1 CTR9 CUL4B CWC15 CYB561D2 CYBA CYFIP1 CYRIB DAB2IP DAG1 DCAF6 DCAF7 DCK DCTN1 DCTN4 DCTN6 DDX3X DDX41 DDX49 DDX6 DENND11 DERL1 DESI2 DGKD DHPS DHRSX DHTKD1 DHX15 DHX29 DHX40 DHX9 DIAPH1 DNAJA2 DNM2 DNPEP DOCK1 DOCK9 DPCD DPY19L1 DPYD DRAM2 DSG2 DUT DYNC1H1 DYNC1LI2 ECI2 ECSIT EDEM1 EDEM3 EFR3A EIF3A EIF4EBP2 EIF4G2 EIF4G3 EIF5 ELF1 ELL2 ELOA ELOC ELOF1 EMB EMC2 EMC4 EMC9 EML4 ENAH ENPP4 ENTPD4 ENTR1 EP300 EPB41 EPRS1 ERAP1 ERBIN ERP44 ERRFI1 ESRP1 ETF1 ETFA ETFB ETNK1 ETV6 FABP5 FAM120AOS FAM168A FAM168B FAM20B FAM8A1 FAM91A1 FBXO28 FBXO34 FBXW11 FCHO2 FCHSD2 FNBP1L FNDC3A FNDC3B FNIP2 FOXJ3 FOXO3 FUBP1 FUNDC1 FUOM FYCO1 FZD6 G3BP1 G3BP2 G6PC3 GAB2 GALK1 GALNT1 GALNT5 GAR1 GATAD2A GBF1 GCAT GCLM GFPT1 GLRX3 GLS GMFB GNA11 GNA13 GNA14 GNAQ GNG12 GNPDA1 GNPTAB GOLGA4 GOLGA5 GOLGB1 GON7 GPAT4 GPBP1 GPD2 GPR107 GPR108 GRSF1 GSE1 GTF2B GTF2E2 GTPBP4 GUCY1A1 GYG1 HACL2 HBP1 HCFC1 HDAC3 HECTD1 HES4 HIF1A HINT2 HIPK1 HIPK2 HIPK3 HK1 HMBS HMGCR HNRNPR HNRNPU HOMER3 HPCAL1 HPF1 HSBP1L1 HSD3B7 HSP90AA1 HSPA4 HSPA9 HUWE1 HYAL2 IARS2 IFITM2 IFNAR1 IFNAR2 IFT52 IFT57 IGF1R IGF2R IGSF3 IL6ST ING4 INSR IPO7 IPO9 IQSEC1 ISOC2 IST1 ITCH ITFG1 ITGAV ITPKB ITPRID2 ITPRIPL2 IVNS1ABP IWS1 JOSD2 KCTD12 KCTD20 KDM3B KDM4A KDM5B KDM5C KDM6B KHNYN KIAA1217 KIDINS220 KIF5B KITLG KLHDC10 KLHL12 KLHL5 KMT2E KPNA6 KRAS KTN1 KXD1 KYAT3 LAMC1 LARP1 LARP4B LARS1 LBR LEPROT LEPROTL1 LGALS3BP LGR4 LHPP LIFR LIMS1 LIX1L LMAN1 LNX2 LPGAT1 LPIN2 LRATD2 LRRFIP1 LRRK2 LSM1 LYSET MACC1 MACF1 MAD2L1BP MAD2L2 MAN1B1 MAP3K5 MAPK1 MAPK14 MAPK1IP1L MARCHF2 MARCHF7 MARF1 MAVS MBD2 MBNL1 MBNL2 MBOAT2 MBTPS1 MCCC2 MCM3AP MCTS1 MED11 MED12 MED21 METRN METTL1 METTL23 METTL27 MFHAS1 MGAT5 MGMT MGST2 MGST3 MIA3 MICA MIX23 MLF1 MLX MMS19 MOB1A MORN2 MPHOSPH8 MPRIP MPZL3 MRPL1 MRPL13 MRPL16 MRPL2 MRPL23 MRPL27 MRPL39 MRPL4 MRPL43 MRPL52 MRPS23 MRPS28 MRPS6 MSRB2 MTDH MTERF3 MTFR1 MTREX MYG1 MYO1B MYO1E MYO5C MYO6 MZT1 NAA10 NAB1 NANS NAT10 NAV2 NBN NCKAP1 NCOA3 NDFIP2 NDUFA13 NDUFA3 NDUFAF3 NDUFB5 NDUFB8 NDUFC2 NDUFS3 NEK7 NEO1 NET1 NFE2L3 NFIB NFKB1 NFKBIL1 NFU1 NIF3L1 NIP7 NIPA2 NOLC1 NOP14 NOTCH2 NPEPPS NR1D2 NR2C2AP NR2F1 NR2F2 NR3C1 NRAS NRIP1 NRP1 NSMCE1 NSUN5 NT5C2 NUBP2 NUCKS1 NUDT2 NUDT21 NUDT8 NUFIP2 NUP98 NYNRIN OCEL1 OCRL OSGIN2 PABPC1 PAFAH1B1 PAPOLA PARD3 PARP1 PCK2 PCM1 PCMTD1 PDCD10 PDCD4 PDCD6IP PDLIM1 PDLIM5 PDP1 PDRG1 PDS5A PELI1 PEMT PEX2 PEX39 PHETA2 PHF10 PHF2 PHF23 PHF3 PHKB PHYH PICALM PIP4K2A PIR PITRM1 PJA2 PKN2 PLEKHF2 PLEKHJ1 PLS1 PLS3 PLSCR4 PLXDC2 PMPCB PNO1 PNPO PNRC1 POGK POLD4 POLR2A POLR3K POMGNT1 POP5 PPARG PPIG PPP1CB PPP1R15B PPP1R2 PPP1R7 PPP1R8 PPP3CA PPP3R1 PPP4R1 PPP4R3A PPP4R3B PPP6C PPP6R3 PPRC1 PPTC7 PRADC1 PRKAG1 PRKAR1A PRKAR2A PRKCI PRKRA PRPF40A PRRC1 PRRC2C PRRG4 PSMC6 PSMD14 PSMD5 PSMG2 PTBP3 PTDSS1 PTK2 PTPA PTPN11 PTPN12 PTPN23 PTPRK PTPRS PUM1 PUM2 PWP1 R3HCC1 RAB12 RAB18 RAB1A RAB27B RAB5A RAB8B RAB9A RABAC1 RAI1 RALBP1 RALGAPA2 RANBP2 RANGRF RAP1A RAP2A RAP2C RARS1 RARS2 RASA1 RASEF RASL11A RB1CC1 RBBP8 RBFOX2 RBL2 RBM12 RBM17 RBM47 RBMS2 RBPJ RCOR1 RDX RERE RESF1 REXO2 RGS14 RHOBTB3 RHOQ RHOU RIC8A RIDA RILP RIPK2 RITA1 RNF11 RNF141 RNF144B RNF149 RNF19A RPA3 RPF1 RPS6KA3 RPS6KB2 RRAS RRN3 RTCA RTF1 RTL6 RTRAF RUFY1 RUNX1 RXRA SCAMP1 SCAP SCARB2 SCYL2 SDE2 SDSL SEC23A SEC24C SEC24D SEC31A SEC63 SEM1 SEPTIN11 SERINC1 SERINC5 SERTAD2 SESN3 SETD3 SETD7 SF3A1 SF3B3 SFT2D1 SFT2D2 SGMS1 SGMS2 SGPL1 SH3D19 SH3GLB1 SH3RF1 SHOC2 SHROOM3 SHTN1 SIVA1 SKAP2 SKIL SLC12A2 SLC19A2 SLC22A23 SLC25A10 SLC25A13 SLC25A20 SLC25A24 SLC25A4 SLC30A1 SLC30A5 SLC35A3 SLC35B3 SLC35D2 SLC35E1 SLC35F5 SLC39A6 SLC39A9 SLC41A2 SLC61A1 SLC71A1 SLFN5 SLIRP SLK SLX9 SMAD3 SMAD7 SMARCA5 SMARCC1 SMARCC2 SMC1A SMG7 SMIM15 SMIM29 SMURF2 SMYD2 SNAPC2 SNRNP200 SNRNP25 SNRNP40 SNRPD1 SNTB1 SNX18 SNX19 SNX7 SON SORL1 SORT1 SP1 SP3 SPAG9 SPIDR SPIN1 SPRED1 SPRING1 SPTLC2 SQLE SRA1 SRF SRPK1 SS18 SS18L2 SSBP1 SSR1 ST8SIA4 STAG2 STARD3NL STEAP2 STK17B STK39 STS STT3B STX12 STX6 SUCLG1 SUCO SUDS3 SUPT16H SUPT6H SUZ12 SVBP SWAP70 SWI5 SYNCRIP TAB2 TACC1 TACO1 TAF12 TAF13 TAF9B TBC1D16 TBC1D9 TBC1D9B TBCE TBL1X TBL1XR1 TBL2 TC2N TCEA1 TCEAL1 TEAD1 TEX264 TFCP2 TGFBR1 TGIF1 THAP11 THAP4 THAP7 THRAP3 THUMPD1 TIPARP TJP1 TM2D2 TMED3 TMED5 TMED7 TMEM106B TMEM115 TMEM123 TMEM126B TMEM128 TMEM161A TMEM167A TMEM167B TMEM223 TMEM245 TMEM33 TMEM70 TMEM87B TMOD3 TNFRSF18 TNFRSF21 TNKS2 TNPO1 TOP2B TOX3 TP53BP2 TP53INP1 TPMT TPR TRIB1 TRIM2 TRIM25 TRIM56 TRIP12 TRMT10C TRPT1 TRRAP TSFM TSNAX TSPAN17 TSPO TSPYL1 TTC3 TUSC2 TWSG1 TXNDC15 TXNDC9 U2SURP UBA3 UBE2A UBE2G1 UBE2J2 UBE2K UBE2N UBE2Q2 UBE2Z UBL3 UBQLN1 UBQLN2 UBR5 UBXN4 UFM1 UGCG UGGT1 UGP2 UHMK1 UNC119B UNC50 UQCC2 UQCC3 URM1 USO1 USP10 USP14 USP19 USP22 USP9X UTP3 UTRN VAMP3 VDAC1 VEZF1 VEZT VKORC1L1 VMA21 VMA22 VMP1 VPS35 VPS36 WAC WASF2 WASHC5 WDFY1 WDR26 WDR54 WDR82 WNK1 WTAP WWP1 WWTR1 XIAP XPO1 XPO7 XPR1 YAP1 YES1 YJU2 YME1L1 YRDC YTHDF2 YTHDF3 YWHAZ YY1 ZC3H11A ZC3H7B ZDHHC2 ZDHHC20 ZFAND1 ZFAND2A ZFAND6 ZFP91 ZKSCAN1 ZMIZ1 ZMYM3 ZMYND11 ZMYND8 ZNF22 ZNF24 ZNF281 ZNF395 ZNF524 ZNF664 ZNF706 ZNHIT2 ZNRD2

Column: ao6c04956_si_002.xlsx-Table_S6-Unnamed_1
Genes (59): ADH1B AGER AQP4 C4BPA C7 CD2 CD37 CD48 CD52 CD74 CD83 CENPF CH25H CHIT1 CHRDL1 CLEC7A COLEC12 CPA3 CSF2RB CTSH CYP27A1 CYP4B1 DMBT1 DPP4 EVI2A EVI2B FGL2 FGR FMO2 GMFG HABP2 HSD17B6 IGSF6 IL10RA IL7R IRF8 ITGAL LST1 LY86 MFAP4 MNDA MRC1 NCKAP1L NDNF NEK2 NPC2 PIGR PTGDS PTPRC RNASE1 ROS1 SASH3 SCTR SFTPB SFTPC SFTPD SLC34A2 TLR2 TRIM22
